Gene lists read by software from the paper's tables and supplementary files (Rummagene). Names were converted to human gene symbols, whatever the organism studied; row order is not kept.

Genes (6): ASCL1, ATOH1, POU2F3, YAP1, PTF1A, NEUROD1
Column: crc-26-0351_supplementary_table_s4_suppst4.xlsx-Supplementary_Table_S4-Unnamed_17

Paper: PMC13678627
